Paper: PMC8624645
Source: Rummagene, which extracts columns of genes from supplementary tables. Genes are given as human symbols even where the study used another organism, and not in the table's order.

Column: pharmaceutics-13-01828.nxml--Formulation
Caption: As revealed in **Table 4**  Measured responses of Box–Behnken (33) design for the prepared zolmitriptan-loaded bilosomesEE (%)F1F2F3F4F5F6F7F8F9F10F11F12F13F14F15
Genes (10): ATP5PF, F10, F11, F12, F2, F3, F5, F7, F8, F9
